Gene lists read by software from the paper's tables and supplementary files (Rummagene). Names were converted to human gene symbols, whatever the organism studied; row order is not kept.

Genes (5): AR, FOLH1, KLK2, KLK3, PSCA
Column: ol-14-02-1223.nxml--mRNA_markers
Caption: (69–71). Several specific mRNA markers are used to identify PCTCs in nucleic acid-based methods (**Table II**)  Specific mRNA markers for detection of prostate cancer circulating tumor cellsPSAPSMAPCA3PSCAARAR-V7TMPRSS2-ERGKLK2KLK3

Paper: PMC5529747
